Paper: PMC12244033
Source: Rummagene, which extracts columns of genes from supplementary tables. Genes are given as human symbols even where the study used another organism, and not in the table's order.

Column: ijmsv22p2992.nxml-Table_1-Gene
Genes (18): ABCA3, SFTPC, SFTPA1, MUC5B, PKN2, NPRL3, TERT, RTEL1, SFTPA2, PCSK6, PARN, SLC6A6, STMN3, TOLLIP, DSP, SPDL1, KNL1, AKAP13
